Source: Rummagene, which extracts columns of genes from supplementary tables. Genes are given as human symbols even where the study used another organism, and not in the table's order.

Genes (157): ABCB6 ABHD14B ACKR3 ADAM8 ADM AGAP1 AKAP12 ANGPTL4 ANKRD37 ANKZF1 ANLN APAF1 ARMC5 ARRDC3 ARTN B3GNT4 BBX BHLHE40 BIK BMPR2 BNIP3 BNIP3L BTG1 BZW1 CCNG2 CEP350 CIC CILK1 CISD1 CITED2 CLIP4 COL6A1 COXFA4L3 CTDSP1 DAAM1 DDIT4 DDIT4L DEPP1 DIPK2A DLGAP4 DMTF1 DNAJB2 DUSP1 EGLN1 EGLN3 EGR1 ENO2 EP300 ERO1A ERRFI1 ETS1 FAM13A FAM162A FBXL16 FGFRL1 FOS GAA GBE1 GLRX HBEGF HELZ HILPDA HK2 HMOX1 HSD11B1L IGFBP3 IL1RAP INSIG2 IQGAP1 IRS2 KDM3A KDM4B KDM5B KLF4 LDOC1 LIF LOX LRAT LRRFIP1 MAFF MAP3K11 MAPK7 MAPK8IP3 MIDEAS MKNK2 MNT MXD1 NCOR2 NDRG1 NFIL3 NUDT18 P4HA1 PAG1 PDGFB PEX11A PFKFB3 PFKFB4 PFKL PFKP PKM PKP3 PLEC PLIN2 PLOD2 PM20D2 PPARD PPFIA4 PPIL2 PPME1 PPP1R13L PPP1R3C PRDM1 PRR7 PTPRR RAB20 RAPGEF6 RBPJ RIMKLA RNF122 RNF24 RNH1 SACK1A SAP30 SAV1 SEMA4B SERTAD1 SLC16A3 SLC25A36 SLC2A1 SLC2A3 SLC35E1 SLCO4A1 SOWAHC SP5 SPAG4 SRRT STC1 STC2 TBC1D4 TGFA TGM2 TLCD3A TMEM245 TMEM45A TNFRSF10D TSR1 TTYH3 UCN2 WSB1 YEATS2 ZNF160 ZNF23 ZNF318 ZNF395 ZNF580 ZNF654 ZNF91
Column: NIHMS484220-supplement-2.xls-4h_2fold_up_genes_H358-Symbol
Caption: in H358 non-small cell lung cancer cells (NSCLC), and about 20 genes were down-regulated (**Supplementary Data 1**)

Genes (18): ASMTL CYP1A1 CYP1B1 DAGLA DTX2 E4F1 FAM120A H2AC1 IRF1 OTUB2 OVOL2 PIGQ PLEKHF1 PLEKHH3 SIPA1L1 SUOX TIGD5 WRAP53
Column: NIHMS484220-supplement-2.xls-4h_2fold_down_genes_H358-Symbol
Caption: in H358 non-small cell lung cancer cells (NSCLC), and about 20 genes were down-regulated (**Supplementary Data 1**)

Genes (147): ABCC6 ADAM19 ADM ALOX15 ANG ANGPTL4 ANKRD37 ANKZF1 ARL10 ARRDC2 ASB17 B3GNT4 BHLHE41 BNIP3 BNIP3L C1QTNF4 CACNA1I CCL28 CDH8 CELSR3 CIART CILK1 CMTM5 CNGA1 CNOT8 COXFA4L3 CST2 CXCR4 DDIT4 DEPP1 DIPK2A DMRTC2 DPYSL4 DYNC1I1 EGLN1 EGR2 ENPP5 ENTREP1 ERRFI1 FAM117B FAM13A FAM162A FBXO17 FGF11 FOXE3 FUT3 FZD9 GAD1 GALNT18 GBE1 GIMAP5 GPR146 GPR152 GPRIN3 GPT2 GRIN2A GYS1 HDGFL1 HILPDA HK2 HSD11B1L IGFBP3 IQSEC3 IRS2 ITIH5 JUN KCTD11 KDM2B KDM3A KIF25 KISS1R LGI1 LOX LRRC8C MAFF MAP6D1 MASP2 MIDEAS MME MMP21 MOB3A MOS MPI MRPL44 MXI1 MYCN MYH13 NAV1 NDNF NDRG1 NFATC4 NPY5R NXNL1 P4HA1 PAG1 PFKFB3 PIWIL2 PKNOX2 PLIN2 PLOD2 PNMA2 PPFIA4 PPP1R3C PTPRB RASD2 RCOR2 RHOB SAP30 SCN1B SEMA4B SERPINE1 SLC25A36 SLC25A53 SLC2A1 SLC2A14 SLC2A3 SLC6A17 SLC6A8 SLC9A3 SNAPC1 SNRPN SNX33 SPAG4 SPMIP5 STBD1 STC2 SUMO1 TAF1C TLCD3A TMEM132B TMEM45A TNFRSF10D TNFSF10 TNFSF11 TPPP3 TRAF5 TRPV6 TSC22D1 UPRT USF2 VEGFA VEGFB VLDLR YEATS2 ZNF219 ZNF470 ZNF708
Column: NIHMS484220-supplement-2.xls-4h_2fold_up_genes_matched_pair-Symbol
Caption: in H358 non-small cell lung cancer cells (NSCLC), and about 20 genes were down-regulated (**Supplementary Data 1**)

Genes (72): ACP3 AGRN ALOX15B AMPD2 APBA2 ARHGEF5 ARID1B BBS7 CCR2 CHAC1 CNGA3 CPEB1 EAPP ENAM EPG5 FAM221A FOXP1 FOXP2 GLTPD2 GNRH2 GRAP2 GRIPAP1 H2BC15 HGSNAT HNRNPCL1 HR IBSP IL12RB1 IL33 IRGC ITGB3 JSRP1 KBTBD4 KIF27 KLHL34 LINS1 LRRC43 MGAT4B MIA NT5C1B OCLN OR2T3 OR51F2 OR5M3 PAX6 PKLR PNMT PPP1R2B PROK1 PSKH1 PTCH2 RAB15 RAB40A RABGGTA RASL11B RSPH10B SCGB3A2 SCRG1 SHISA2 SIGLEC12 SLC26A4 SLC38A5 SLC45A2 SOX2 SPAG11B SREBF1 SSX1 SUDS3 TSNAXIP1 VEGFA ZNF280A ZNF580
Column: NIHMS484220-supplement-2.xls-4hr_2fold_down_genes_matched_pr-Symbol
Caption: in H358 non-small cell lung cancer cells (NSCLC), and about 20 genes were down-regulated (**Supplementary Data 1**)

Genes (76): ACKR3 ADAM8 ADM AGR2 ALDOC ANGPTL4 ANKRD37 ARRDC4 ATF3 BIK BNIP3 CCNG2 CDKN1A CSF2 CXCL8 DDIT4 DDIT4L DEPP1 DNAJB2 DUSP1 EDN1 EGLN3 ENO2 FAM13A FBN2 FBXO32 G0S2 GLRX HBEGF HK2 IGFBP3 IL23A ISG20 KDM3A KISS1R KRTAP2-4 LBH LOX LY6H LYPD3 LYZ MAD1L1 MAFB MAFF MAP3K7CL MMP1 MMP10 NDRG1 OLFML2A OXTR P4HA1 PDGFB PFKFB3 PPP1R3C PRDM1 RGCC RIMKLA RNASE4 RPS29 SDCBP2 SERPINB7 SLAMF9 SLC2A3 SPAG4 SPINK1 STC1 TMEM158 TMEM45A TMEM45B TMEM74B TNFAIP3 TUBB6 TXNIP UGP2 UPK1A ZBED2
Column: NIHMS484220-supplement-3.xls-24h_3fold_up_genes_H358-Symbol
Caption: 24 h treatment showed the isomer-specific down-regulation of major players of mitotic cell division (**Supplementary Data 2**)

Genes (211): AADAT AARSD1 ACACA ACSM3 ADCY3 ADH1A ADH1C AGMAT ALDH1A3 ALDH3A1 ALDH3B2 AMD1 ARAP3 ARHGEF39 ATAD2 ATAD3A ATAD3B AURKA BCCIP BOP1 BRDT BUB1B CAD CBX2 CBX6 CCNB1 CCNB3 CCNF CDCA7 CDCA7L CDIN1 CENPA CENPF CGAS CHAC2 CHAF1A CHCHD10 CKAP4 CLDN10 COQ3 CTPS1 CYP1A1 CYP26A1 DAGLA DAPK1 DAZAP1 DCTPP1 DEPDC1 DHRS2 DHRS3 DHX9 DIS3L DKC1 DLGAP5 DNAH2 DNMT1 DUT E2F1 E2F2 E2F8 ECHDC2 EEF2KMT EIF2B3 EIF4H ELOVL6 EPN3 FABP6 FAH FGD3 FHOD3 FKBP4 FUT8 FYB1 GEMIN5 GINS2 GRIN1 GSR GSTO2 H2AC1 HELLS HGH1 HIF1A HMMR HORMAD1 HOXA5 HPDL HSPA1A HSPD1 IFRD2 ILF3 IMPA2 ING5 IPO4 JADE2 JPH1 JRK KCNF1 KLHL23 LIG1 LIMK1 LMNB1 LRP5 LRRC45 MAT2A MATR3 MCCC2 MCM2 MCM3 MCM5 MCM6 MCM7 MDK METRN METTL1 MMACHC MTHFD1 MYB NETO2 NOL6 NOS3 NPR3 NR2F1 NRIP1 NUBPL NUCLEOLIN NUP93 ORC1 OTUB2 OTUD6B PAGR1 PAQR4 PARPBP PCBD1 PCDH18 PCDHB8 PCNA PER3 PFAS PFKM PHKB PIR PKMYT1 PLA2G4A PLAAT4 PLK1 POLE2 POLR3H POLR3K PPRC1 PRMT3 PRMT6 PRPS1 PSMB8 PTGES PUS7 QTRT1 RAD51 RBL1 RBM14 RCC1 REPIN1 RERG RFC3 RPS15 RPUSD2 RRP1B RRP9 RTN4IP1 RUMY1 SAC3D1 SACK1D SCAP SCNN1A SCRIB SEH1L SKP2 SLC16A14 SLC25A10 SLC27A2 SLC2A4RG SLC35D4 SLC37A2 SLC5A6 SLITRK5 SMARCC2 SOX21 SPR STK39 TACC3 TAF9B THEM4 TIPIN TMEM160 TMEM201 TOR3A TPD52L1 TROAP TSEN2 TTC27 TTF2 UBQLN4 UHRF1 UNG USP13 UTP15 VARS1 VPS36 WDR4 ZMYM1 ZNF239 ZNF718
Column: NIHMS484220-supplement-3.xls-24h_2fold_down_genes_H358-Symbol
Caption: 24 h treatment showed the isomer-specific down-regulation of major players of mitotic cell division (**Supplementary Data 2**)

Genes (93): ABR AFF3 AKAP12 ANG ANGPTL4 ANKRD37 ARID3B ARSK BCAR3 CA9 CACNA1I CDCP1 COL13A1 CP CXCR4 CYP27C1 DEPP1 DPYSL4 DUSP5 DUSP6 EGLN3 EGR2 ENO2 G0S2 GEM GJB2 GJB3 GRB10 HK1 HK2 HOXD1 HPCAL1 HS3ST3A1 IGFBP3 IRS2 JAG1 KDM3A KISS1R KLF10 KLF3 KLF6 LAMB3 LEMD1 LIF LOX LRRC74A LRRC8C MAF MAFF MALL MB METRNL MGLL MT1H MT1X NDRG1 NTF3 P4HA1 PAG1 PDE4C PDGFB PFKFB4 PGAM1 PGF PHF1 PLIN2 PMP22 PNCK PODXL PPAN PPFIA4 PTPRB PTPRR RAPH1 RGCC RIOK3 RNF19B RORA SACK1A SCG5 SLC2A14 SLC2A3 SLC6A8 SLCO4A1 SPAG4 TBC1D3 TENT5C TMEM145 TMEM45A TNFRSF10D TPPP3 UBC VEGFA
Column: NIHMS484220-supplement-3.xls-24h_2fold_up_genes_matched_pair-Symbol
Caption: 24 h treatment showed the isomer-specific down-regulation of major players of mitotic cell division (**Supplementary Data 2**)

Genes (797): AARS1 ABCA6 ABCC5 ABCF2 ABHD3 ABHD8 ACACA ACBD7 ACCS ACOT4 ACP2 ADA ADAMTS1 ADAT1 ADCK1 ADGRA2 ADGRF1 ADHFE1 AGL AHCTF1 AIFM1 AIMP2 AK2 AKIP1 AKR1A1 AKR1C2 ALDH1A1 ALDH3A1 ALDH3A2 ALDH7A1 AMDHD2 ANAPC2 ANGPT1 ANKRD39 ANP32A ANPEP ANTKMT AP1B1 AP4E1 APCDD1 APOO APTX ARL14 ARMCX5 ARSB ASB7 ASF1A ASF1B ASIC1 ASS1 ATAD3A ATF7IP2 ATG16L2 ATG4A ATIC ATP1B2 ATP5MC1 ATP5MF ATP5MK ATP6V0E2 ATP6V1B1 ATPAF1 ATR AUNIP AXIN2 B3GALNT1 B4GALT5 B9D1 BABAM2 BARD1 BATF BCDIN3D BCKDHB BCO1 BDNF BEND3 BOLA2 BOP1 BRI3BP BRICD5 BRIP1 BTBD8 BTF3L4 C12orf60 C19orf47 C1QBP C1RL C21orf58 C2orf66 C5orf22 C7orf25 CA11 CAP2 CAPN11 CAPS2 CASP1 CBR4 CCDC28B CCDC51 CCDC71 CCK CCL5 CCNB1 CCND2 CCNE1 CCNE2 CCR5 CCS CD14 CD24 CD99L2 CDC25A CDC45 CDC6 CDC7 CDCA7 CDH10 CDH23 CDKN3 CELF4 CENPF CENPM CEP162 CEP55 CEP68 CEP83 CFAP298 CFAP300 CFB CGN CH25H CHAF1A CHAF1B CHCHD10 CHD4 CHD8 CHLSN CHMP6 CHST6 CLBA1 CLDN11 CMKLR1 CNFN CNTRL COA7 COG8 COL1A1 COL1A2 COLEC12 COMMD4 COPG2 COPS7B COQ3 CPA4 CPLANE2 CPNE1 CPSF2 CPT1B CPZ CRELD2 CROT CSNK2A1 CSTF3 CTH CTPS1 CTSC CXCL1 CXCL2 CXCL5 CXCL6 CYB5A CYCS CYP1B1 CYP2S1 CYP4X1 CYREN CYSLTR1 DACH1 DARS2 DBI DBNL DBP DBR1 DCAF13 DCAF7 DCLRE1A DCN DCPS DDIT4L DECR2 DENND2B DEPDC1B DGKQ DHCR24 DHRS1 DHRS2 DHX58 DIO2 DIS3L DNAAF10 DNAH2 DNAJA4 DNAJB5 DNAJC12 DOLK DOP1A DRC10 DRC9 DTL DUS1L DUT DYNC2I2 E2F2 ECH1 EEF2KMT EFCAB7 EFCC1 EFEMP1 EID2 EID2B EIF4G3 ELAC2 ELOVL3 ELOVL6 EMB EMC8 EME1 ENPP2 EOMES EPHA1 EPHX1 ERBB2 ERCC2 ERH ESPNL ETFRF1 EWSR1 EXOSC2 EYA4 F7 F8 FAAP100 FABP5 FAM53A FAR1 FAS FASN FAXC FBXO22 FBXO4 FECH FERMT3 FERRY3 FGD1 FGF2 FGFBP1 FH FKBP1A FLAD1 FLG FOXL2 FOXRED1 FSD1 FTH1 FUCA1 FXYD6 FZD2 G6PC3 G6PD GABRE GAL GALM GALT GCDH GCHFR GINS2 GJA8 GLRX2 GLT8D2 GLUL GMPPB GNAT2 GNRH2 GOLIM4 GOT2 GPAM GPNMB GPR19 GPR3 GPR37 GPS1 GPX7 GRAMD4 GRHL2 GSTCD GSTT2 GXYLT1 H1-0 H2AX H2BC21 H3-4 HDDC2 HDDC3 HELLS HEMK2 HENMT1 HIBCH HIGD1A HINT2 HLA-DOA HLA-DQA1 HLA-DRA HMBS HMGN3 HNF1B HNRNPAB HNRNPR HOXA10 HOXA5 HPRT1 HPS5 HSD17B10 HSD17B4 HSF5 HSPA1A HSPA1B HSPA2 HSPA4 HSPA6 HSPA8 HSPE1 HSPH1 HTRA1 HYAL2 ICMT ID1 ID3 IDH1 IDH3A IDNK IFI30 IFNGR1 IFT38 IFT56 IFT70A IL11RA IL6 ILK IMMP1L ISOC2 IVD JADE1 KCNG2 KIAA0586 KIAA0825 KIF20A KIF7 KLHDC4 KLRC3 L3MBTL2 LACTB2 LARP4 LCMT2 LCN2 LFNG LGALSL LHPP LMNB1 LPCAT3 LRP5 LRP8 LRR1 LRRC20 LRRC61 LRRCC1 LSM4 LST1 LTB LTV1 LUM LYSMD4 MAGEA1 MAGED1 MANEAL MANSC1 MAP10 MAP7D2 MAPK12 MARCHF2 MBD3 MBOAT7 MCAT MCM10 MCM2 MCM5 MCM6 MCOLN3 MDN1 METRN MGST1 MICALL2 MKI67 MKX MLLT11 MMP11 MOCOS MORC4 MOV10 MPPE1 MPV17L2 MRPL19 MRPL41 MRPS15 MRPS16 MRPS26 MSRB1 MSRB2 MST1R MSTO1 MTARC1 MTHFD1 MTMR9 MTOR MYL9 NAA38 NADK NAP1L5 NAPRT NASP NAT10 NAXE NBEAL2 NCAPD3 NDUFA3 NDUFAF3 NDUFS8 NETO1 NFATC1 NFE2 NFIA NHERF1 NINJ2 NME1 NME3 NMU NOC4L NOL12 NOL6 NOLC1 NOP56 NOXA1 NPFFR1 NPRL3 NPTX1 NQO1 NSD1 NSMAF NTHL1 NUAK2 NUCKS1 NUDT16 NUDT6 NUP188 NUTM2A OAF OGFOD2 OLA1 OLFM1 OSBP2 OSBPL7 OSR2 OTUD6B OXCT1 OXLD1 P3H3 PAFAH2 PAGR1 PAK1IP1 PARP1 PASK PAX6 PAXX PCCB PCDH18 PCDH20 PCDH7 PCNA PCNX3 PDCD2L PDE4B PDIK1L PEBP1 PEPD PFAS PFDN4 PFDN6 PFKFB2 PHC1 PICK1 PIF1 PIGM PIGU PIGW PIK3C2B PIR PLAAT4 PLCD1 PLK2 PLPP6 PLS1 PNKD PNPO POGLUT3 POLA1 POLA2 POLE2 POLR1F POLR3B POLR3H POLR3K POMGNT1 POP1 POP5 POSTN PPAN PPARGC1A PPIC PPP1R10 PPP2CA PRADC1 PRAME PRDX1 PREPL PRKDC PRMT3 PRMT6 PROM2 PRRT3 PSAT1 PSEN2 PSMB2 PSMB3 PSMC2 PSMD11 PSMD6 PSME2 PSME3 PSPC1 PSPH PTGES PTGES2 PTPN4 PTRH1 PUM3 PXMP4 PYCR1 PYCR3 PYGO2 QDPR QNG1 RAB11A RAB27A RAB37 RAD51C RADIL RANBP1 RBBP6 RBBP9 RBM42 RBM45 RBP1 RBPMS2 RCCD1 RDH11 RELCH RFC3 RFX5 RGL1 RGP1 RGS2 RHBDD3 RHOF RIBC2 RIPOR3 RMND5B RNF207 RNF213 RNFT2 RNLS ROGDI RPL23A RPL7A RPP25 RPP40 RPS24 RPS6KB1 RPS7 RPS8 RRM2B RRS1 RTN4IP1 RUVBL1 S100A3 S100A8 S100A9 SAA1 SAA2 SAA4 SAC3D1 SCARA3 SCN3B SCNN1A SDF2L1 SDHAF3 SDSL SELENBP1 SELENOI SEMA3D SEMA4D SEPHS1 SERF1A SERF1B SERPINA3 SERPINH1 SETMAR SGSH SHISA2 SHROOM1 SIGMAR1 SKIDA1 SKP2 SLC18B1 SLC1A5 SLC20A2 SLC25A10 SLC25A11 SLC25A44 SLC29A2 SLC30A1 SLC33A2 SLC35A4 SLC35D4 SLC35G1 SLC37A2 SLC38A7 SLC39A3 SLC40A1 SLC43A2 SLC50A1 SLFN13 SLITRK2 SLX4IP SMC6 SMIM11 SMIM14 SMO SNAPC5 SNCG SNRNP25 SNRPD1 SNRPF SNX19 SON SOX2 SP4 SPA17 SPC24 SPC25 SPIN4 SPSB2 SREBF1 SRM SRPRA SRSF7 SSPN ST6GALNAC4 ST8SIA1 STAT1 STAU2 STEAP2 STIP1 STK36 STOML1 STRIP1 STX19 SUGP2 SULT1A3 SUOX SYNCRIP SYNJ2BP SYNM SYTL4 TAF15 TAF9B TANGO6 TARBP1 TATDN3 TBC1D31 TCN2 TEDC2 TEX11 TGS1 THADA THAP7 THY1 TIGAR TIMELESS TIMM8B TJP3 TLCD1 TLCD3B TMEM117 TMEM138 TMEM160 TMEM175 TMEM177 TMEM201 TMEM270 TMEM50B TMTC4 TNFRSF6B TOM1L2 TOR3A TP63 TPD52L1 TRA2B TRAPPC14 TRAPPC9 TRIM34 TRIOBP TSEN15 TSEN2 TSLIG3B TSPAN3 TST TTC12 TTF2 TTLL2 TTPAL TUBG1 TUBGCP6 TUT1 UCP2 UGGT1 UGT1A1 UHRF1 UNG UPF3A UQCRQ USB1 USP5 UTP11 VAPA VARS1 VCAN VIPR1 VMA12 VNN2 VWA5A VWA8 VXN WARS1 WDCP WDR12 WDR18 WDR35 WDR4 WDR7 WDR91 WDR97 WFS1 WIF1 WSB1 XRCC3 YY2 ZBTB3 ZBTB40 ZCRB1 ZIC2 ZMAT5 ZNF124 ZNF136 ZNF18 ZNF239 ZNF268 ZNF30 ZNF326 ZNF346 ZNF362 ZNF433 ZNF513 ZNF618 ZNF689 ZNF789 ZRANB2 ZSCAN2 ZSCAN25
Column: NIHMS484220-supplement-3.xls-24hr_2fold_down_genes_matchedpr-Symbol
Caption: 24 h treatment showed the isomer-specific down-regulation of major players of mitotic cell division (**Supplementary Data 2**)

Paper: PMC3724450
